Paper: PMC10203507
Gene lists read by software from the paper's tables and supplementary files (Rummagene). Names were converted to human gene symbols, whatever the organism studied; row order is not kept.

Column: Table_2.xlsx-Sheet1-Gene_Name
Caption: in Supplementary Table 1. A total of 705 proteins with unique peptides were identified (**Supplementary Table 2**)  Click here for additional data file
Genes (684): CDON, CLU, H6PD, SLPI, PM20D1, SERPINA3, ERAP2, SERPINA6, OIT3, C1R, A1BG, ACTB, LCAT, CDCA5, COL15A1, TAGLN2, CDKL1, GOLM1, APOA1, TUBA1B, TGFBR3, MMP8, SIGLEC14, ENDOD1, APMAP, CFHR3, APOA2, NAGLU, PROC, PLXNB1, RAB11B, CPQ, LTF, MEGF8, ALCAM, COL3A1, ALAD, SRGAP1, NEGR1, SERPINE1, F7, MBL2, VCAN, CACNA2D1, S100A8, ADAMTS13, EZR, S100A7, KLKB1, REG1A, LILRB5, CBLN1, VWF, LAMP1, PRCP, NECTIN2, MACO1, BST1, CDH6, APOC2, TFPI, C4BPB, LPA, CD163, PKM, PF4V1, SVEP1, ALB, PTPRC, PPP2CB, NRP2, LALBA, APP, IL18BP, TIMP1, ECM1, ALDH1A1, NCAM1, CTSC, PIGR, SFN, MMP9, CFP, MTPN, TIMP2, PPIC, TF, LDHB, CST3, PROS1, SERPINA5, APOC4, DSC1, L1CAM, FUCA1, SERPINF1, PLTP, DLD, GALNT2, SPARC, LTBP1, PTPRZ1, B4GALT1, CTSD, TBCA, ESAM, PGD, EXT1, LDHA, IDH1, ACY1, CFI, MMRN1, GSN, WDR1, FAH, SERPINA11, RBP4, C6, IGFBP5, MRC1, SOD2, RNASE2, EXT2, RADX, PTPRS, RASAL2, ASGR2, HEXA, S100A6, PF4, FLNC, SLC38A10, BNC2, CNTN4, PLXNB2, CLEC3B, FCN2, CNDP1, SPON1, ITIH1, VASP, F9, S100A12, PLXND1, SH3BGRL3, LCN2, PABPC1, H3C1, C4BPA, MCAM, C4B, DSC2, FLT4, SERPINA7, COLEC10, MDH1, ANXA1, CRISP3, NCAM2, PCOLCE, C1QA, CP, PEBP1, VNN1, RPS27A, C2, FGL1, VTN, OLFML3, LRP1, LAMA2, C8G, PZP, MSLN, FTL, FGA, KIT, CETP, KRT5, CD109, APOL1, THBS1, CSPG4, TEFM, IGF2, FLNA, APOA4, CAMP, F12, MANBA, DBH, FBLN1, OLFM1, NECTIN1, ANPEP, CFHR5, OMD, TGFB1, CDH5, CD59, PSMA8, C1RL, CFHR2, PAMR1, SERPINF2, CDHR5, CPN1, AHSG, PSMA1, C9, SCGB1A1, LY6G6F, C1QB, PTPRG, P4HB, SERPINC1, HSPG2, QSOX1, GSTO1, KRT9, JCHAIN, GPI, ITGB1, ICAM2, ACTA2, COL6A1, HP, FCN3, KRT10, FGL2, SBSN, APOB, GSS, CALU, TALDO1, FN1, LIPC, PKHD1L1, ITIH2, PLA2G7, LSR, F13B, KRT6A, EFEMP1, NRP1, CAP1, LPL, SPINK1, MINPP1, VASN, IGFBP2, HSPA8, LYZ, CLSTN1, IGFBP7, HSP90B1, PFN1, SERPINB12, LBP, GPLD1, CD55, ST18, GLIPR2, ANG, HEG1, PDIA3, TTR, APOE, HTRA1, GPT, FGG, PRKCSH, C3, FETUB, TPI1, F13A1, ITIH3, CTSB, GP6, PTPRF, DCD, GP1BA, THBS4, RARRES2, CBLN4, UMOD, DEFA1, SHF, GRN, CD44, CFL1, AFM, ICAM3, KIN, S100A4, DSG2, SERPINB1, LUM, GANAB, ERAP1, CTSH, OAF, TPM4, POMGNT1, MST1, GPX3, ART3, PGK1, ATRN, TFRC, ARF3, PSMA6, CD5L, B2M, PON1, ORM1, IGF2R, BLMH, HSPA1A, NPC2, FBN1, ENPP2, SPARCL1, GBE1, CBLL2, OLFM2, GDI1, PIP4K2C, CDH1, FCN1, PLXDC1, FERMT3, CHL1, ADGRG6, PLG, ANGPTL3, CALM2, VCL, C8B, LILRA3, AZGP1, CPB2, C1QC, PROCR, HBA1, MPO, SERPINA4, CTSA, S100A9, CSRP1, LAMB1, MEPE, FABP4, GDI2, PVR, LCP1, SEMA3F, RECK, FHOD1, PDLIM1, SHBG, AHI1, CES1, SIRPA, TREML1, PDGFRB, SELENOP, PRDX6, CR2, CCL14, TRHDE, SNED1, SPP2, CCDC126, FCRL5, NBL1, BLVRB, SLC3A2, CFH, EGFR, LIMS1, CTBS, IGFBP6, PPIB, SOD1, ZNF76, COL6A3, ROBO4, NAGPA, CHI3L1, APOD, KNG1, PRIM2, CAVIN2, BTD, ART4, ACTN1, HLA-C, MAN1A1, ADAMTSL2, WARS1, COL1A2, AGT, DPEP2, B3GNT2, SEMA4B, SELENBP1, MYOC, PRNP, SELP, STAB1, AMBP, SOD3, SERPING1, EXTL2, TAGLN, FKBP1A, CFB, FGFR1, PIK3IP1, C4A, CRTAC1, CLIC1, HEXB, KRT2, A2M, CRHBP, BCHE, GPNMB, ARPC2, SAA1, CALR, SDC4, ABRACL, TGOLN2, F10, F11, PAM, C8A, KRT16, LGALS3BP, MEGF9, TNN, PCYOX1, ITIH4, PEPD, SSC5D, LGALS1, PPBP, FABP1, IGFBP4, GAPDH, KRT17, HPX, H2AX, IGFBP1, PTGDS, PARK7, CTSF, CPN2, MAN2A1, ENPEP, ALDOA, PGLYRP2, CTSG, CA1, CAMSAP2, LAMP2, WRN, MANF, GNPTG, KRT1, COMP, SERPINE2, LYVE1, VCAM1, CORO1A, ATF6B, RTN4RL2, HPSE, C1orf56, NOTCH3, PRDX2, CD93, TKT, CREB3L3, POTEJ, PTPRJ, ANGPTL2, APCS, DAG1, RNASE1, GOT1, MSN, COL18A1, APOC3, LAMB2, TPM3, GP5, CTSZ, TCN1, CFD, PGLYRP1, S100P, CUTA, PEBP4, CCN2, SERPIND1, PLEK, MMP2, LGALSL, ENO1, COTL1, FGB, ASL, PRSS1, F5, MAPK1, SERPINA10, B4GAT1, GDF2, GSR, TLN1, C7, PCDH18, KRT14, PODXL, HABP2, ST3GAL6, HBB, DDT, IGF1, PNP, MNDA, ENG, DSC3, ALDOB, ABI3BP, IL1RAP, FAM3C, PTK7, SAA4, ALDOC, GGH, ZYX, SELL, CFHR1, CAT, NT5E, DPP4, IGDCC4, DPP7, IGFBP3, RNASE4, SH3BGRL, PGAM1, DSP, ORM2, PTPRM, PRUNE2, SLIT1, HGFAC, PGA4, CDH13, ADA2, SRGN, SPINK5, CADM1, CHAD, PAPLN, HYOU1, CRP, CD177, IL1R2, CKM, ADGRL4, TNXB, PRG4, ISLR, ARHGDIB, SUN3, IGFALS, INHBC, ADAMDEC1, ICOSLG, CTSS, APOM, PHPT1, C5, F2, COL1A1, YWHAZ, AMY1A, FCGR3B, PI16, MYH9, IL6ST, BPGM, COLEC11, RELN, ADGRF5, LTA4H, MARCO, EPHA4, NCOA4, PRG2, CILP2, TIE1, TXN, FAM20C, ADIPOQ, HSPA5, NEO1, FCGBP, MASP1, OGN, DKK3, LAMC1, CDH2, CD34, PSMA4, NRCAM, AOC3, ALPL, HLA-DRB1, FAP, CD14, FRMPD1, MAN2A2, HRG, C1S, TIMD4, RNH1, LRG1, GC, LECT2, PPIA, NUCB1, ACAN, FAT2, MET, HMCN2, MMRN2, APOH, EHD3, MB, CA2, FCGR3A, APOF, FUCA2, NOTCH2, SEMA4A, MASP2, PLS3, LMAN2, NID1, TMSB4X, ZBTB18, PROZ, STAG1, ICAM1, APOC1, PSAP, PRDX1, CNTN1, ACE, ADH1B, PCSK9, TGFBI, FSTL1, CCL15, H4C1, RAB8A, PLXDC2, HLA-A, ERP44, AKAP6, POSTN, CSF1R, CTNND1, FCGR2C, TNC, SERPINA1
